Paper: PMC6475626
Gene lists read by software from the paper's tables and supplementary files (Rummagene). Names were converted to human gene symbols, whatever the organism studied; row order is not kept.

Column: NIHMS1508956-supplement-3.xlsx-sequence_variants-Gene_refGene
Caption: rate ratio test. See Table 2 for de novo rates by variant type and **Table S3**
Genes (1508): OR1J2, ZBTB11, ADAM19, KCNH6, PUSL1, SEMA3E, CHRM4, EPN2, FAM184A, SLC8A1, PARD3, RAPGEF6, EIF3A, ENOSF1, FN1, SHCBP1, MYLIP, SORL1, PHGDH, PDXDC1, ZBTB34, LRP8, PIK3C2A, RHBDF1, TAF1C, PITRM1, NLRP3, GALNT3, POLE, TCAF1, TMEM97, MAP3K19, MCEMP1, TIE1, UNC13C, AMMECR1, IGFBP4, COL6A5, ARID1A, KLK9, THBS3, SDK1, CRLF2, SLC6A1, BIRC6, ZNF20, PIK3R4, GPR137, WDFY4, SLC1A3, LGALS8, RC3H1, SPATA13, SF3B1, IGLON5, GNA14, RPP40, ATXN7L1, CCDC40, UNKL, RIMBP2, BCAR1, REXO1, CYP4Z1, TEX2, NTN3, CD248, KRTAP9-8, CP, CX3CL1, MEF2D, ACKR2, KIAA0232, KMT2E, SLC15A5, RPE65, PI4K2A, ADAD2, CHD2, CPO, SCMH1, GPLD1, RANBP17, SLC25A6, N4BP1, SYNE2, SKA2, NELFB, ZNF786, CHD3, CLDN12, NOB1, PPRC1, PXDN, LRTM3, ACP3, MAPK8, FTMT, OR2F2, MAML1, TMC3, ATP1A1, ASXL2, CACNA1E, ZCCHC24, LTBP3, ENHO, ZDBF2, TPH1, GSDMC, NEK6, HEMGN, ZFP36L1, AGAP4, HELZ2, GPR63, DXO, MBOAT1, CHMP4A, MOGAT3, ATP8B4, TBC1D2B, HK2, GLIS1, ATM, ZNF843, DMRTA2, SCG5, IRAG1, EIF3L, RASL11A, DDX43, GPAT2, RGS7, TRIM37, MICALL2, ARL8A, ANK3, PNKP, ITPRIPL1, MATCAP2, ARHGAP11A, KRT39, F2RL2, MYH6, AP1G1, AGTPBP1, LMNA, ZNF692, HMGB4, AMOTL2, GTF3C3, ATP13A2, KBTBD8, ARHGEF3, ACOX3, TRPV6, MTCL3, LAMA2, CNOT4, SLC4A1, MLF2, MYO5A, URB1, CCR2, TBC1D14, TTC7A, AGPAT5, PRKCE, TTI1, DNAH5, WSCD1, KLHL12, DCLK2, GBP1, BSN, GPR20, C1orf141, MACF1, ANKRD36B, SPRED2, SPTLC2, SCOC, OPRL1, SLC25A26, ZNF235, CCAR1, POLR1C, TP53BP2, ZNF761, TMEM218, CFAP77, PIAS3, PRAMEF12, AFF1, ANO2, DPEP2, RASA2, TOPBP1, AP5Z1, P2RX7, LCOR, RFX4, FRK, PYROXD2, SESN2, SOFU1, PLXNB1, TSEN34, OR7C2, PGM3, PRUNE2, PIAS2, RAB11FIP3, NHSL1, NIPBL, SLIT2, NEURL1B, KANK2, DMTN, NLGN4X, ZNF627, CLCN1, CA7, CNTNAP3, SMARCAL1, SPEG, DCST2, PRR12, SHMT2, SKP2, CFI, MICAL2, KRT83, CWF19L2, MCM3AP, PSG9, PROKR2, TENT4B, ZAN, PTPN18, SOX13, FAT2, WASF3, TMEM39B, MKNK2, ZNF423, LAMA1, C14orf93, GET4, STK24, DNAH10, PPWD1, SIGLEC9, HHIPL2, PPFIA1, STAT2, ZNF672, ZFYVE27, SRSF11, TRAPPC9, ADAMTSL5, PALD1, CDON, UBC, ALG1, PCNX1, PRSS3, MXD1, RYR3, TRPC7, PROSER3, SKOR1, DSPP, KLHL40, ACBD3, ALDH18A1, CIITA, FBN2, SPTBN1, XIRP2, IQCN, TAS2R31, FZD10, TGM1, STK17B, MRPL44, DPP4, ODF2L, CORO6, NOTCH1, GPR107, DPH1, PTCH1, DNAH1, YIF1A, OR2K2, ELAVL3, ZNF461, KLC2, ARFGAP1, IREB2, FAM20C, PTCD3, ST8SIA1, FUT1, ARHGAP44, ITM2C, SYNPO, NSD1, ARHGAP32, CCNK, ARL5B, PCDH7, FAH, ATP23, RARA, TTBK2, ESF1, MYBPC2, NDUFAF6, DSCAML1, RANBP6, FCRL3, MUC5B, ADCY2, ZC3H7B, SPTBN5, BARD1, DBNL, GRM4, SLC52A2, KMT2D, EGR2, B4GALNT4, G3BP1, IRF8, OR2W1, TTLL5, TAF2, ABCC11, PPP2R5A, PDGFRB, EMILIN2, OR8S1, VAC14, BTBD3, AHCYL2, IGSF1, FGFR4, LRP6, PLEKHF2, USP48, ACOX1, XRCC5, NELL1, LRRC25, RAB19, A2M, VWCE, LDHD, LCN12, SPDL1, KLC1, SLC16A13, AGK, CFAP43, PLEKHD1, SMURF1, EVL, ZNF518A, OPA1, ACTL7A, BCAR3, TSC2, ATRX, GUSB, PRORP, KANSL1L, RAI1, PTK6, WNT7B, UBE4A, RCOR2, GLYAT, FMNL2, ZNF23, PCSK4, SLC26A7, GARIN5B, PLPP4, DUOX2, AOC1, TMEM170B, HAMP, FAT1, DZANK1, PSG2, KRTAP4-9, ZW10, CGN, NUDT1, MIEF2, LRRK1, TDRD9, ITPKB, WDR19, CTAGE1, CTTNBP2, PMS1, ZNF37A, SCRIB, PPARD, HHIPL1, SYNGR1, UBE2R2, COL4A4, PAG1, RRAGB, MLLT10, FGD5, GABBR2, ACSF3, ZBTB17, ABTB2, NOTCH3, EPB41L4A, GPR153, PROM2, TMC5, SENP7, SESN3, SIMC1, CHRNA9, ATXN2, ZNF267, COQ8A, ZBTB4, DBF4, TTC12, TMEM258, PTPRJ, OR6V1, HPSE, ZFAT, DNAH2, USP34, CSDE1, RPTN, ZNF112, TLN2, ATRIP, MYOM2, TDRD5, LRRC10, EEF2, SBNO1, ETS1, NEFL, KDM5C, XYLT2, MUC17, INTS8, TENM2, FGFRL1, VIPAS39, USP15, RNF123, E4F1, BRPF1, STARD3, COMMD1, GPATCH8, TUBGCP2, PTPN13, ZNF77, SYNDIG1, AIFM1, WWC1, XKR6, MARK2, HECTD3, IFIT1B, JPH3, GARIN4, OR4C15, BYSL, MED24, CTNND2, MAGI3, CLN5, PIGZ, AHNAK, ATP8B1, ST6GALNAC5, RNF213, MAP1B, ANKFY1, MUC16, PROM1, ADRA2C, CNTN3, SMG5, DHX15, TENT2, RNF41, CLEC4F, LSM11, LRP1, RAPGEF4, PTGIR, AHNAK2, SCP2, GMPPA, VIRMA, ITGA11, VWA8, MAP4K4, HERC2, MPND, ESYT2, GRM1, DRD2, OTOF, ZNF513, FER1L6, PDS5A, CCDC191, SMPDL3B, RFWD3, KRTAP10-4, UBAC1, OR9I1, FIP1L1, COL22A1, TMPRSS15, ABCA13, PCM1, MINAR1, IFNA4, MYCBP2, CDC7, OR5AS1, ZNF286A, AGBL1, FLG, IQUB, PDGFA, SCN3A, ARHGDIG, SCAND3, TMEM87B, MAB21L4, HLTF, TRIM72, ANKRD55, BCAS3, RHBDL1, ATG3, TMEM151B, SMC4, GPN3, PRC1, KCNC3, SLC12A4, KLF10, GMPR2, OR4M1, SHROOM3, GOLGA3, ADGRB3, SLC39A10, TLR9, SMAD5, PCYOX1, SLC17A9, GLP1R, SMG7, CDC42BPA, MGLL, LCTL, SERPING1, GALC, KDM3B, ADIPOR2, CHTF8, PELI2, F13A1, FRY, TRIM17, DGAT2, LMNTD2, SCAMP5, LARP4B, COL4A6, ATAD5, IFI44L, TUBB3, SLC6A3, GOPC, BRD2, GNPTG, DNAJC13, ABCB4, NRP2, PHLPP2, SPATC1, DOK4, ATP10B, ZC3H7A, TEP1, FGD6, EPG5, MYO1C, SLC38A12, NPHP4, ASAP3, TSKS, UPB1, POPDC3, PLCXD2, GLT8D1, B3GNT2, AKAP9, GRK4, GARRE1, MRPL10, LGR5, IL6R, GTF3C1, BECN1, GIT1, MTERF1, ATOSA, COLGALT2, MLEC, ZMYM6, FLII, CAPN1, ARHGAP35, GH2, PIDD1, TTC28, LAX1, CELSR3, APOL4, H2BC11, ANKRD11, PSG3, WWP2, TMEM147, DENND5A, C10orf53, SEL1L3, BCKDHA, TELO2, PLXND1, UBASH3A, TTN, DPF3, CNTRL, PDLIM4, SPTA1, EIF4G1, TBC1D1, CADM1, CHADL, ZNF385A, UTP18, AGPAT3, CYP4A22, NPC1, SEPTIN10, USP1, SRRM1, MCC, SEC14L5, SYTL3, USP47, APOBEC3F, HMGCR, PAX8, LZTR1, DRC7, LRTOMT, ARHGEF19, TNN, LMX1A, OR2T11, GCLM, ZHX2, GRAMD4, UBAP1, EDEM2, TAS2R41, APMAP, SLC7A2, SLC39A12, TMC1, SIPA1L3, PLXNA4, HERC1, ADAMTS6, NID1, NCAM2, HOMEZ, EPS8L1, ASCC3, GRAMD1C, SLC5A3, KCND2, ARHGEF10L, SLC9A3, USP7, PODXL2, GPC1, TTLL1, SLC6A6, GK2, SPOCK3, GNB4, IGF2BP1, LMBRD1, DOCK9, SMOX, SIRT7, DTX3, ZKSCAN5, ACTC1, MOV10, C11orf24, PDCD1, NLN, CHI3L1, SLA2, DPEP3, DYNC2H1, FER1L5, MYBBP1A, RACK1, PPARA, IRAK2, CCT6A, CENPF, GRK6, C8A, TENM4, RPS6KL1, TMPRSS11A, FEM1C, ACOT4, PHF10, CDV3, RAB30, SP140, TMEM87A, OR5T3, OR10H4, ZNF681, P2RX2, PGAM2, WDPCP, SNRNP200, BCO2, CPLANE1, STX3, COQ8B, ECPAS, SLC12A1, DHCR7, NECAB3, ITPR1, MRPL48, OSBPL3, APBB2, PGAM5, GALNS, MIB2, YLPM1, LBP, PPP2R3A, VEGFA, SLFN12, ATP5F1B, GCN1, COL15A1, MAB21L2, ARSG, KRT14, CNTN6, MTNR1B, MYO9A, SLC66A2, LTF, DRD1, RIPOR2, HNRNPAB, SREBF1, LAMA5, CCDC88C, FOXK2, ALLC, RALGAPA2, RFX3, UTP20, ZP1, MYH8, GLS2, PIP4K2C, MUTYH, POP7, SLC4A8, HPS6, HSD3B1, TLL1, SLC25A24, ANPEP, KIR2DL1, NEFH, DVL1, CFAP45, SLC3A2, SCN5A, ECM1, ARAP1, SLC23A1, CELSR1, TJP3, POGZ, WDR75, CYP27C1, SH3TC1, ABLIM2, FRYL, PRDX1, ANKRD34B, TOX, ADGRF5, IRAK1, LILRA2, ZNF648, YJEFN3, CYTIP, PHF14, DOP1B, DMXL2, AGBL2, HEATR5B, CAMK1D, ADGRE1, VPS18, BRD8, SLC24A1, ZNF623, GXYLT2, CEP104, HEATR4, DOLK, SACS, PBXIP1, AKAP13, SCN9A, ZAP70, NUDT16L1, RAB15, ZBED4, VAPB, MED23, ZNF579, COL24A1, CIT, DLG5, UPP2, UBA6, PHLDB3, SCUBE1, CCDC116, LSMEM1, SIPA1L2, TRIM5, CYLD, TNC, FGL1, BTNL8, NCOA4, SGTB, PITPNB, ABCC8, ZNF41, TBCCD1, DENND4C, TIPARP, PKP2, ADAMTSL4, MUC4, STEAP3, CENPW, NCOR2, AP1S1, LSS, VSIG8, CLEC3A, SHANK2, GASK1B, LIX1L, UGT2B4, FBXO17, SLC4A10, BIN3, SCAF4, LIPE, ACVR1B, MAGI1, HDC, ZMYND10, DHCR24, KDM1B, HDAC5, TTLL2, DNASE1, COMMD5, KDM5B, ZNF350, UBB, FGR, GAL3ST1, GLIS3, VPS35L, ADGRA3, HABP2, ZNF654, KATNAL1, TUBGCP5, ECE1, TPX2, CHD5, KDM8, OR2B2, PCCB, CTNNA1, NLRP7, GPR179, MIS18BP1, DSCAM, DNMT1, MAGEL2, SART3, RYR1, IL16, AGPAT4, NOS2, ZNF507, BRF2, GPHA2, RALGAPA1, ALPK1, C8orf48, ADARB2, DAB1, COL21A1, L3HYPDH, DOCK10, PFKFB3, ZNF358, KDM4A, PPP4R4, SYT11, SFTPB, IDE, NEB, ACRBP, KIF14, SMAD6, PIEZO1, ANKMY1, KLHL9, TBC1D16, PTPRF, PHC2, ASXL3, SERPINA5, PML, UHRF2, CBX5, GDF9, PCNX3, PIK3CD, GBX2, PRXL2A, ERLIN2, CYP2C18, PSD, MMP15, SMAGP, TMEM94, ELF1, OR13G1, SLC25A29, FGD4, MBNL2, FBXO15, DIP2C, FBXW5, ZMIZ1, GRK2, FCGBP, IL4I1, GGT7, PMEL, LPP, PLPP2, MACC1, SAMD9L, ACSF2, SPATA31C1, LUC7L, DISP1, PTBP1, ACSM6, CPXM2, TMEM176B, SLC25A47, SPRY2, DENND2D, ZBTB40, TSC1, DDB1, ANO6, STAB2, ZNF764, GRM8, R3HCC1, CCDC7, HDAC7, SHANK1, MEP1A, OR1A2, SERPINB4, CBS, WASF1, AGXT2, NR4A3, CLDN4, HNRNPDL, LLGL1, WDR77, TBX21, FAM13A, COL12A1, WDR87, CLUH, PCBP4, ZNF385D, WRN, POLM, RAB3GAP2, CHMP4B, SLC2A4RG, ZNF600, SLC32A1, DNAH6, SNX19, BTN2A2, TSPAN18, TOGARAM2, SNF8, FAAH, ASIC3, CDK12, PGC, HIVEP1, ZNF644, EHD2, NPC1L1, RAPSN, ZNF273, ZNF775, HNRNPD, GRIK4, UPF3A, CDH23, ADGB, IL22RA1, FNDC11, MICAL3, RGSL1, ASTL, HNRNPLL, TBC1D9B, SYNJ2, SLC15A4, CDH16, HEG1, VTN, ARHGEF1, TPRA1, SLC16A3, OR9A2, NCKAP1L, SLC2A1, SLC44A2, OBSCN, ACSL3, FGF22, BICRA, EPB41L3, ADAM18, CSTF2, CTSB, RHBDF2, IPMK, KMT2A, ADAM23, FAM114A2, PRSS41, DEFB131A, DCBLD1, FPR3, WDR20, IPO8, UTRN, CDH3, SLC7A7, MTF1, C19orf47, PTPN3, TESPA1, SPTAN1, PDP1, UBR4, SLC27A2, NCAM1, CAMSAP1, ATG14, MPV17, SNX20, PCDHGA11, TGM7, CHD7, IZUMO1, RTF1, EDDM3B, BRINP1, CCDC171, SETD7, CANT1, GALNT17, ZRANB3, NOL4L, DDR1, SPRED1, ZNF548, VEZF1, NLRP2, ZBED5, NUP85, GPRC6A, IGFN1, CPEB3, ZNF526, CCDC112, GLCCI1, ENAM, PTGIS, LPCAT3, ITSN2, HACD4, BRD10, BHLHE40, COL6A1, ESPNL, DOCK2, RIT2, DGKG, CLASRP, DLG2, CACNA1G, EVX2, FAM120A, VPS13B, MYD88, NMRK1, LRIF1, CUL4A, CALHM5, AMBRA1, DHX37, KCNH3, ZNF319, WDR62, SNX11, CERS4, TRIM26, PSME4, WDR26, TACSTD2, SNAP91, ITPR2, CNTN4, MAN1B1, PRICKLE2, PPP1R2, BBS4, EIF3H, POTEH, FUT5, VWF, CAMTA2, PSMC1, BOK, MYO1A, DVL3, NRBP1, WDR72, ZDHHC16, FARSA, SLC16A12, CTXN3, TIMM50, PLA2G6, COL16A1, PEX1, RTEL1, RABEP1, DDX4, RNF216, CD1D, VAV2, HMGXB3, THSD7A, LAMA4, ARHGAP45, SH3RF3, EIF2AK4, GNL2, RABGAP1, TES, DLEC1, SLC4A4, OR5D18, PRPF8, FREM1, CSMD1, NR4A1, FREM3, TMTC2, ARHGAP5, SPAST, DST, CDK14, GTF3C5, SPICE1, FLNB, APBA1, BLTP3A, RECQL5, CYP26B1, NLRP11, RAD52, THOC1, ALOX12, KREMEN2, POLE2, KNDC1, HPS5, PRKACB, ARHGAP26, MCM7, GAPVD1, TXNL1, ANGPT2, CFAP52, USP5, EHHADH, CSF2RA, INSC, DNAH12, ANO9, MRS2, CAPRIN2, OR5D13, TMEM132C, RUFY2, CHUK, QKI, H1-6, WTIP, PYM1, SF3B3, MAP2K2, WSB1, MYH4, KRT71, UHRF1, IL20RB, UGT2A3, DHX30, CTCF, PCDH20, H4C8, PKMYT1, EZR, SCAI, SETDB1, EGFR, DLGAP1, MNX1, KRT38, OR7G2, ATF6, H4C16, STAM, RETREG3, SSBP2, ELFN2, SASH1, PRKCG, OGDHL, PLEKHA7, LGALS13, C1R, PTPN14, TIGD2, ARHGEF37, RECQL4, PYGB, CACNB3, USP54, MOB3C, LRRC31, ULBP1, CELF5, EXT2, SCNN1B, SBF1, RHOBTB2, C11orf16, USPL1, COBLL1, CD27, CFAP44, RBBP8NL, RGS5, CC2D2A, URI1, POT1, IL12B, USP49, DLGAP3, KIF24, CNGB1, RNF6, SENP2, BAZ1A, XPO1, PBX4, FPR1, PCDHA1, LIPC, ZKSCAN7, MSL2, QSOX2, FAT4, NTRK2, NFE2L1, SCN11A, CSPP1, NCLN, CCDC83, MCPH1, TYW1, ZNF780B, MED12L, MYO1B, AHDC1, USP8, APPL2, CDK11A, POGK, RYR2, GFPT2, RLN2, GGA3, ZSCAN22, ACTL7B, HLA-E, NME6, OBSL1, SPEN, UBE4B, TNPO1, ZNF799, ADPGK, DIAPH1, STAB1, NF1, ABCA3, ZNF814, KIF16B, CYRIA, FASTKD5, FBXW10, UNC80, NOX3, BCAN, TULP4, CARNMT1, SEMA5B, INPP5K, SNX25, PDE8B, EML2, TPRKB, MX2, DBX1, SYNGAP1, ADARB1, ALK, MYO7B, MYBL2, ATF7IP, OR2AT4, PREX2, TUB, INPPL1, EHD1, HTT, COPG1, ZNF280D, FBXL18, ADGRL1, DOP1A, ZNF649, DCANP1, KAT6A, PSMD3, OR5P3, UTP25, SPATA31D1, KMT2B, TRIP11, CREBBP, TBL3, RELN, CSNK1D, DDX1, GAS2L3, RRBP1, GARIN6, CSTF2T, SRPK1, KIF6, MBD3, CEMIP2, SLC13A2, ITPR3, QRICH1, SPAG9, PRKCB, FHIP1B, EPHA7, MON2, MYH3, ZPR1, KIAA0753, FEZF1, SUGP1, ACTN1, SLFN14, FGF14, CUBN, CHCT1, BCAT1, RMI2, ELP3, ARID3C, ADGRG1, CD44, RUSC2, SHPRH, ANKRD17, WHAMM, PTOV1, ME2, SORCS2, HNRNPA0, ATG2A, KCNT2, KCNK5, PHKA2, FOXJ2, C11orf87, CERS2, ATL2, EVPL, ASNSD1, PAX4, TRIM46, CHAT, R3HDM1, TNPO2, PPP2R1B, ZNF155, E2F8, IGHMBP2, HEPACAM2, LNPEP, MPL

Column: NIHMS1508956-supplement-3.xlsx-extra_variants_from_phase_1-Gene_refGene; NIHMS1508956-supplement-3.xlsx-extra_variants_from_phase_1-Gene_refGene_1; NIHMS1508956-supplement-3.xlsx-extra_variants_from_phase_1-rvis_exac_ccdsGene
Caption: rate ratio test. See Table 2 for de novo rates by variant type and **Table S3**
Genes (15): FN1, RNF213, HELZ2, MINDY2, TCF7, ZBBX, PAX6, MX2, WNK4, POM121L12, GIGYF1, ADCY2, NCBP1, PKD1, GLP1R
